Gene lists read by software from the paper's tables and supplementary files (Rummagene). Names were converted to human gene symbols, whatever the organism studied; row order is not kept.

Genes (5): CCN5, H2BC5, TRAP1, ZNF580, ZNF581
Column: 1471-2105-12-305.nxml--Unnamed_0
Caption: fold changes (FCw) in transcript expression for TRAP1 block and HIST1H2BD block (see Figure **3**)  qRT-PCR validation in human breast cell lines for other methodsSymbolTRAP1ZNF581ZNF580WISP2HIST1H2BD

Paper: PMC3180389
